Paper: PMC12043087
Gene lists read by software from the paper's tables and supplementary files (Rummagene). Names were converted to human gene symbols, whatever the organism studied; row order is not kept.

Column: jci-135-186673-s128.xlsx-figure6E-Unnamed_0
Genes (6): HDAC1, HDAC2, RUNX2, SPP1, TAGLN, TET2
